Source: Rummagene, which extracts columns of genes from supplementary tables. Genes are given as human symbols even where the study used another organism, and not in the table's order.

Genes (87): ABL1 ACACA AICDA APC2 ARVCF ASPNAT ATXN3 BCHE BCL2 CEBPA CFH CNTNAP2 COMT CRKL CTSD CYP2C19 D2HGDH DCC DGAT1 EIF2B2 EVC FBLN5 FBN2 GLDC GP1BB GRIP1 GRN HIRA HNF1B HSPD1 IGF1R JAK2 KCNH1 KCNJ18 KCNV2 KIF1A LHX1 LZTR1 MARS2 MGMT MICA MLH3 MYH8 MYOT NRXN1 NUP155 OTOA PCLO PEPD PI4KA PIGW PTPN22 RTEL1 RYR2 SACS SCARF2 SEMA3E SERPIND1 SF3B1 SGCG SKIC3 SLC25A1 SLC34A3 SLC5A7 SLCO1B1 SLCO1B3 SNAP29 SPATA7 SPTLC2 STK11 TBX1 TCF3 TECPR2 TFG TGFBR3 TH TPRN TRAF3 TRIP11 TXNRD2 TYMS UFD1 VLDLR WDR72 WNT3 XRCC3 ZC3H14
Column: 439_2016_1749_MOESM2_ESM.xlsx-OMIM_MORBID-HUGO_symbol
Caption: Supplementary material 2 (XLSX 15 kb)

Paper: PMC5214768
